Source: Rummagene, which extracts columns of genes from supplementary tables. Genes are given as human symbols even where the study used another organism, and not in the table's order.

Genes (39): ABHD4, ALDOA, B3GALT6, BCAR3, BRAF, CCT2, CD7, CNTFR, CPQ, CROT, CXCL1, CYP1A1, CYP51A1, DGCR8, EIF4A3, EXO1, FGL2, GOLGA4, GPD1L, IL15, KLF7, LPAR1, MB, MKRN1, MTHFR, NDST1, NDUFB7, NEK7, PAPSS2, PARP12, PPP2R1B, PRRX1, RANBP1, RXRG, SDHD, SNX24, SOD1, SRC, UXT
Column: bt-30-1-98-supple2.xlsx-Hallmark_pathways-RELA

Genes (39): ABCB11, ACSL5, ACTN1, ALDH1A1, ARHGAP4, ATP6V1F, C3AR1, CAB39L, CDK5R1, CNP, CTSE, FGL2, GAD1, H2AJ, H2AZ1, HLA-DOB, HSPA5, IDH2, IRAK2, IRS2, KARS1, LCK, MRE11, NAB2, PBX2, PLA2G2A, POP4, PRNP, PTK2, RAD51, SEC24D, SMOX, SPHK1, SPOP, SULT1A1, TFAP2C, TNFAIP6, VDAC3, WNT5A
Column: bt-30-1-98-supple2.xlsx-Hallmark_pathways-BIRC2

Genes (39): AKR1C2, AP1G1, ARPC3, ATOX1, CD8A, CDC42EP4, CDO1, CXCL9, DDT, DEK, EEF1AKMT1, EEIG1, ENO1, ENO2, ERO1A, F3, HSDL2, ITGB3, KIF4A, MAPK14, ME1, MTX2, MYOT, PEX11G, POMC, RIPK2, RPS6KA3, SAP30, SCHIP1, SDC1, SURF1, TENT5A, TFDP1, TFDP2, TRAF1, TRAF4, TRIM26, TTC39A, UGT2B17
Column: bt-30-1-98-supple2.xlsx-Hallmark_pathways-CXCL6

Genes (39): ADORA2B, ALDOA, BCL2, CADM1, CAPN5, CCND1, CD44, CEBPG, CELSR2, CTSF, EIF4G2, ERBB2, GAA, GJA1, HMGCS1, HMOX1, ICAM1, IDI1, IFT88, IL4R, LMNB1, MAP4K2, MAPK1, MEF2D, MMP14, MXI1, PIK3CA, PITX2, PLOD2, PNP, PUS1, SASS6, SDHB, SLCO1A2, TKFC, TLR8, TSC22D1, VCAM1, VDAC3
Column: bt-30-1-98-supple2.xlsx-Hallmark_pathways-LITAF

Genes (39): ADA, ALDH1A1, BAG3, CCL4, CD151, CD274, CMTR1, CSRP1, CYB5B, GOSR2, GRK5, HBB, ID2, IER3, IER5, IGF1, IL7, ITGAV, KIF22, KLK7, KPNB1, LATS1, LSR, MDH1, NCK1, NPTXR, P2RX7, PCOLCE, PDLIM5, PRSS23, PTEN, SDC4, SDHC, SERPINA6, SMTN, TKTL1, TMPRSS6, UGP2, XPOT
Column: bt-30-1-98-supple2.xlsx-Hallmark_pathways-TNFAIP6

Genes (39): ATP5MC2, BCL2L10, CACNA2D2, CALB2, CD1D, CD47, CDKN1A, CIITA, CLN8, CPM, CXCL11, DUSP1, EIF2S3, GREM1, GZMB, IL2RG, JPT1, KDELR3, KLKB1, MIF, MOSPD1, NCS1, NEK2, NME3, OLFM1, OPHN1, RPS6KA3, SHMT2, SLC11A2, SLC27A1, SRM, SSR3, STBD1, SULT1B1, TAX1BP3, THNSL2, TMEM100, TMEM50A, UNG
Column: bt-30-1-98-supple2.xlsx-Hallmark_pathways-CD44

Genes (39): ADAMTS1, BCKDHA, CA2, CCL7, CD2, CEBPB, CHRNG, CNP, CNTN1, CSF1, DCPS, GAA, GABARAPL1, GCDH, GTF3C5, IER3, IMMT, ITGB1, LBR, LPAR6, MSRB2, NAMPT, NANP, NR1I2, PFN1, PLAUR, RAPGEFL1, RCE1, RDH11, SELL, SLC25A37, SMC1A, STAM, STAM2, TSC22D1, TXNRD1, UBA2, VLDLR, WASL
Column: bt-30-1-98-supple2.xlsx-Hallmark_pathways-INHBA

Genes (38): ABCA1, AMACR, ASB13, ASCL1, C3, CALM1, CAV1, CCNE1, COL5A3, CTBP1, FASLG, G6PD, GADD45G, GC, GCH1, GPD2, GRINA, H1-6, HUS1, IL11, KPNB1, LTB, MAP3K11, MDH2, MOV10, NCOA4, NR4A2, NT5C, P2RY2, PKLR, RGS16, SELP, SLC30A1, TFPI2, TMBIM6, TPD52L1, TSPAN4, ZNF292
Column: bt-30-1-98-supple2.xlsx-Hallmark_pathways-PLAU

Genes (39): ABCA1, ABCA4, ABCB6, ACOX2, AK1, AKAP12, ALDH3A1, BID, CASP8, CBX8, CD36, CD40LG, CDCA3, COL11A1, DOCK9, GMCL1, GPR18, HRAS, HSD11B2, HSPB2, HYCC2, IGFBP1, IL17RB, KIF20B, LEP, MMP2, MMP3, NHERF1, NOD1, PSMA7, RHOB, SHC1, SLC25A3, SNAP23, SOS1, STAB1, STC2, TIPARP, VCAN
Column: bt-30-1-98-supple2.xlsx-Hallmark_pathways-MYC

Genes (38): ABCA3, ABL1, ADCY6, ASF1B, ATP6V1D, CD36, CDC42BPA, CDH8, CES1, CISH, DAPP1, FFAR2, FPR1, GTF2H1, HTRA1, IL2RA, KRT13, KYNU, MEP1A, MTNR1A, PLAUR, POLG2, PTH1R, RAB1A, SCD, SCN1B, SGCA, SLC22A5, SLC35B2, SLC6A8, SOD1, SPCS3, TOP1, TPST1, TRA2B, TTR, TXNIP, VDAC2
Column: bt-30-1-98-supple2.xlsx-Hallmark_pathways-TNFRSF9

Genes (37): ATP1A3, BDKRB2, CAVIN3, CDK13, COX5A, EBP, ELOVL6, ERCC3, FGF2, FRK, GLA, GP1BA, GP2, H2AX, HCLS1, HELZ2, IL6ST, NLRP3, ODC1, PDHB, PDS5B, PGM2, POLA2, PROK2, PTBP2, PTK2B, RASGRP1, RFC4, SHMT2, SLC23A1, SLC25A28, TAP1, TFRC, TIAM1, UBE2D3, VDAC2, ZFP36L1
Column: bt-30-1-98-supple2.xlsx-Hallmark_pathways-SGK1

Genes (38): ACADM, APOA1, APRT, ATP6V1B1, ATXN1, CAB39, CCN5, CCND3, CD207, CDK6, COX7A1, DBF4, DHRS2, EPB41L2, GNAI3, GYS1, HYAL2, IGF1R, KIF1B, LTC4S, NAP1L2, NUDT12, PA2G4, PLAT, PNO1, PSME2, PTGES, RCL1, SDC1, SELL, SFMBT1, SLC1A4, SNTB1, SRSF1, TDO2, TIMELESS, TMEM176B, USP14
Column: bt-30-1-98-supple2.xlsx-Hallmark_pathways-TNIP1

Genes (38): ABCA1, ADORA2B, ADRM1, AKAP12, AP2M1, AQP3, CCR8, COL4A2, COX7A2L, EIF3A, ERCC8, FASN, FOSB, GADD45A, GSTT2, HELLS, IFNGR1, ITSN1, LARGE1, LCP2, MYL9, PCBP1, PERP, PIK3R3, PRKAR2A, PTCH1, RPS14, SERPINA1, SERPING1, SPARCL1, STIL, STX12, SULT2B1, TACR1, TKTL1, TOP1, TRAFD1, WRAP73
Column: bt-30-1-98-supple2.xlsx-Hallmark_pathways-NAMPT

Genes (38): ABL1, ACTR3, APP, BATF2, BHLHE40, CCL5, CD63, CRABP2, ENO3, EPOR, GP1BA, H1-0, HNRNPA1, IMPDH2, KCNK15, MAP3K7, MEST, MGAT1, NBN, NOCT, NPM1, OPN3, PAOX, PLAT, PLG, PLXNB2, RAP2B, RMDN3, SHROOM1, SIT1, SLC7A1, SPEG, TF, TGFA, TIMM17A, TTK, UBE2S, ZBTB16
Column: bt-30-1-98-supple2.xlsx-Hallmark_pathways-FOSL2

Genes (38): ADRA1B, ATP6V1E1, BRCA1, CCNA2, CD81, CDKN1A, CHST2, CNOT6, COL3A1, COQ8A, CRABP1, CTF1, DMC1, DTYMK, HMOX1, HSD17B14, IFNAR2, KIF2A, KRT13, LDLR, LRRC15, MTCH2, NCK2, NKX2-5, PEF1, POLB, PRKAG1, PRKDC, PRKN, PSME1, RIPK2, RNF31, S100A4, SCG3, SLC67A1, TGIF2, TNRC6B, TOM1L1
Column: bt-30-1-98-supple2.xlsx-Hallmark_pathways-PNRC1

Genes (38): ACSL6, ANO1, CCRL2, CDC27, CKS1B, COL15A1, CPA2, CSNK2B, CYBB, DIO2, DLGAP5, FOXC1, GNB4, GNG12, HDAC9, HSPB8, KCNMA1, MAFF, NCAPH, NDUFA3, PHKA2, PLXNB2, PPARA, PPAT, PPIA, RAN, ROCK1, RRAGD, SDCBP, SLC2A3, SOD2, SOWAHC, SPINT2, SSPN, SYK, TNFRSF11B, TOP2A, VAPA
Column: bt-30-1-98-supple2.xlsx-Hallmark_pathways-ID2

Genes (38): ALDH3A1, ARFGAP3, BARD1, BCR, CADM2, CARTPT, CCND1, CD59, EIF3J, ELF3, EMP1, FURIN, GAPVD1, HEXIM1, IL36R, KCNH2, LCK, MEFV, NCAPH2, NUB1, PEBP1, PRKAA2, PSAT1, PSEN1, RBP1, SCGB1A1, SF3A3, SIRT2, SLC1A5, SLC25A6, STMN1, SYNE1, TIMP1, TRIM25, UBE2D3, UGDH, USP1, ZFP36
Column: bt-30-1-98-supple2.xlsx-Hallmark_pathways-CD69

Genes (38): ACTA2, AGRN, ALOX15B, ATF1, ATF5, BPHL, CCNA1, CDKN1C, CHRM4, CLIC3, CMPK1, COMP, CXCL10, DAD1, DCN, EGFR, EIF4G1, ELOVL5, ERCC1, GALE, GSR, HBEGF, IDH3G, IGF1R, LAP3, MGST3, MRPL23, OGFR, OLR1, ORC2, PROCR, RAB9A, RANBP9, REEP1, SLC23A2, SPAG5, TRAT1, XRCC6
Column: bt-30-1-98-supple2.xlsx-Hallmark_pathways-IL7R

Genes (38): ABHD6, ACADVL, ATG10, ATXN1, CACYBP, CAPN3, CCL22, CDC45, CELF2, CTSC, CX3CL1, DLG4, EDN2, EFEMP2, EPB41L2, HTR7, HTRA1, KLK11, MET, MVB12A, MYL12A, MYO1C, ODC1, PEX11A, POLD3, PREP, PSEN2, PSMA2, PSMA3, REEP6, SCARF1, SLC2A1, SLC30A10, SLC38A3, SPHK1, TOPBP1, UPF3B, YWHAZ
Column: bt-30-1-98-supple2.xlsx-Hallmark_pathways-EFNA1

Genes (35): APBB1, CA6, CAT, CXCL2, DUT, EBI3, EDEM1, ELF1, ETFA, GCLM, GUK1, IDS, IL1R2, KLK8, LCT, MAFF, MATN2, MSRB1, MTA1, MYH10, NDUFA5, NOL8, ODC1, PABPC1, PIN1, PLAC1, PODXL, SCG5, SIRT2, SLC30A5, SOD2, SYNCRIP, UBE2I, XDH, YRDC
Column: bt-30-1-98-supple2.xlsx-Hallmark_pathways-PHLDA2

Genes (35): ABHD2, ATP6V1D, BCAM, BMF, CDKN1A, CYP39A1, DEF6, DLD, DMP1, EFEMP1, FABP6, FYB1, FZD4, HDAC2, HDAC9, IRS2, KATNA1, KLF4, KLHDC3, LRP1, LTA4H, MTREX, NEDD4, NEFH, NFKBIA, PCOLCE2, PELI1, PPARD, SGCD, SYT11, TACC3, TIMM9, TNFRSF1A, TP53, XPO1
Column: bt-30-1-98-supple2.xlsx-Hallmark_pathways-PFKFB3

Genes (36): ABCB9, ADRM1, AKT1, BAG1, CDSN, CFB, DRAM2, ELOVL5, EREG, HBZ, HCCS, IDH3A, IL1B, KCNQ2, KIF18B, KIF5B, LAMC1, LCK, LSM2, MAP7, PEG3, PF4, POLR3K, PRPF3, RORA, RXRG, SCARB1, SERPINE2, SFPQ, SORBS1, SP1, SRI, TES, TTC39B, TUBD1, ZFPM2
Column: bt-30-1-98-supple2.xlsx-Hallmark_pathways-CCL5

Genes (36): ACKR1, ANXA4, AR, B4GALT1, BUB1, CACNA1B, CD86, CDC25B, CELSR1, CPQ, CYP4F2, DCP1A, DCXR, DNAJB1, DUSP1, EPHX1, GPC1, JAG2, KRT18, LYN, MAPK13, MGST3, PA2G4, PHF3, RPS6KA3, SEC61A1, SEMA3B, SLC30A3, SLC7A2, TIMM8B, TIMP1, TM7SF2, TMPO, TPX2, VBP1, VIPR1
Column: bt-30-1-98-supple2.xlsx-Hallmark_pathways-YRDC

Genes (34): ABI3BP, ACTN2, AP2S1, ATP1B3, ATP6AP1, BATF, BMP6, CCL17, CCND1, CCP110, CHST2, DLST, EFNA3, FGF2, IFIT1, KIF3C, MIF, MMP15, MYL12B, NGF, PLAAT3, PML, POLA2, PSMA3, PSMA6, PSMD9, RETSAT, RPS19, SCAF8, SEMA3C, SRSF1, TGFB2, TNNT2, TXNIP
Column: bt-30-1-98-supple2.xlsx-Hallmark_pathways-IFNGR2

Genes (34): BRCA2, CNBP, CXCR4, CYFIP2, DRAM1, FEN1, FKBP1B, FMO1, FUCA1, GINS3, HLA-DQA1, IMP3, ISCA1, ITGB2, ITIH3, JAK2, LHX9, LIF, P4HA1, PGS1, PPP1R3C, PSMC3, RABIF, RAC2, RELA, RETN, SERPINA6, SFN, SHROOM2, SLC7A5, TIMM13, TLR3, VAV2, VPS4B
Column: bt-30-1-98-supple2.xlsx-Hallmark_pathways-SQSTM1

Genes (35): ABCA3, ACACA, AK4, AOC3, APLNR, APOC1, CDK2, CEL, CFB, CTCF, DPYSL4, EGF, FBN1, GCH1, GPR65, HRG, KDELR3, KRT1, LIPE, MPPED2, NOLC1, NPY5R, PDZK1IP1, PIAS3, PINK1, RPL18, SLIT3, SPCS1, STOM, TEAD4, TST, TUBGCP6, UQCRQ, WEE1, ZNF707
Column: bt-30-1-98-supple2.xlsx-Hallmark_pathways-BTG3

Genes (35): ABCB7, ACVR2A, BTC, C8G, CASQ1, CEBPA, DNAJA4, DSC1, EFHC1, ESR2, ESYT1, GCLC, H4C3, KDELR3, KNL1, LAMA1, MSH5, NUDT9, OSMR, PNP, PRKCD, RARA, SIGMAR1, SLBP, SLC1A4, SLC1A5, SMAD2, SPTAN1, SULT2B1, TALDO1, TARDBP, TIAM1, TSN, UROD, WARS1
Column: bt-30-1-98-supple2.xlsx-Hallmark_pathways-GADD45B

Genes (33): APOC2, CCL7, CCNA1, CD14, CD34, CDK1, CHEK2, CLDN7, CPT1A, DPYSL4, DTNA, ESR1, GCH1, GHITM, ICAM4, IDH2, IFNGR2, IGF2R, IL10RA, ITGAM, KIF13B, KLF5, KMT5A, NOLC1, NRP1, PAK4, PALLD, PMEPA1, PPP1R15A, TEX15, TOMM40, VDAC1, VEGFA
Column: bt-30-1-98-supple2.xlsx-Hallmark_pathways-KYNU

Genes (33): ADORA2B, ARFIP2, ATP5MG, BTG2, CCR2, CD69, CKAP4, CLPS, COL8A2, DGKH, DNAJC15, GSPT1, ICAM4, IDI1, KMT5A, MOCOS, MRPS31, MXD1, MYOF, PDLIM7, PMM1, PSEN1, PTPN6, PTPRR, SERPINB2, SHE, SKIC3, SLC38A1, SLC6A6, SPC25, STIL, TYMS, VLDLR
Column: bt-30-1-98-supple2.xlsx-Hallmark_pathways-G0S2

Genes (33): ADD1, AK1, BARD1, BCAP31, CCL20, CCN1, CCR4, CD44, CEBPG, CH25H, ENTPD7, EREG, FBN2, GADD45A, GPR183, HNRNPA2B1, HS3ST1, KNTC1, LTF, MICB, MSN, PARP2, PEA15, PHB2, PPIA, RAPGEF3, RBBP8, SPPL2A, TDO2, TRA2B, TRAFD1, TUBB2A, UBE2L6
Column: bt-30-1-98-supple2.xlsx-Hallmark_pathways-BTG1

Genes (33): ABCA5, ADD3, AGL, ARG1, ATP2B1, CAVIN1, CD44, CLSTN3, CPN1, DAB2, DCTPP1, DDB1, DECR1, DNAJC3, ETF1, FTCD, FUS, HOOK3, IGFBP2, IL4R, MAFF, MAPK11, MIF, MMP9, MT2A, MYBL2, OLFML3, OSGIN1, TAGLN, TARS1, TNNI3, VEGFB, ZFP36
Column: bt-30-1-98-supple2.xlsx-Hallmark_pathways-MCL1

Genes (32): ACTC1, ADD2, ANKRA2, ATP2A2, CASP2, CAV1, CYP11B2, EGFR, EXOSC10, GFRA1, ITGA2, KCNIP2, MAGI2, ME1, NFX1, NR3C1, P2RX4, PCSK1N, PFKL, PFN2, PNPT1, RETN, RIT1, SMC3, SOX9, SUCLA2, SUCLG2, SULT2B1, SUN2, TNFRSF1B, TROAP, UROD
Column: bt-30-1-98-supple2.xlsx-Hallmark_pathways-VEGFA

Genes (33): ANXA4, BEST1, BMP2K, CCNF, CLDN16, COQ3, CPOX, CTH, DDIT4, DDT, DHX58, EEF2, FARP1, GATA1, GOT2, HBEGF, IDE, IL16, KLF4, KLF6, MEF2A, MID1IP1, NBL1, PARP2, PCLO, RAC1, RAD52, RNASEH2A, SDC4, SOAT2, TENT4A, TOMM70, TRAF1
Column: bt-30-1-98-supple2.xlsx-Hallmark_pathways-MAP2K3

Genes (32): ACKR5, ADCY6, ANKRD2, BPGM, BTG1, BTG3, CD44, CFP, COL1A1, CRB3, CUL3, DEK, DLAT, DLG1, DOCK10, DPP4, EXOC2, FABP1, GPC3, GPC4, HSD11B2, IDUA, KLF6, MMD, NABP1, PLCB2, PTGES3, RAD51C, SLC37A4, SMS, SVIL, TFCP2L1
Column: bt-30-1-98-supple2.xlsx-Hallmark_pathways-CDKN1A

Genes (33): ACP2, AKT2, ALDOA, ARL4A, ARL6IP1, ATP6V1H, BMP2, CASP6, CASP8, CBR3, CCN1, CENPM, CLCN3, COQ8A, CYP4B1, DLG4, FLNA, GADD45B, HR, ITGA2, ITGB4, MAPK14, NR0B2, PAIP1, PDCD1LG2, PSMA1, RAD17, SCHIP1, SCN1B, SH2B3, TGM2, WAS, WDR1
Column: bt-30-1-98-supple2.xlsx-Hallmark_pathways-CCN1

Genes (32): ABCD2, ACVR1B, ARHGAP10, BANF1, BTG2, CHRNA5, CXCL8, DDAH1, DEPTOR, DGUOK, E2F2, GLCE, H2BC12, H2BC3, HMGB2, HNF1A, HOMER2, HOPX, IFI30, ITGA10, ITGAL, LAMA2, NDUFB2, NTHL1, PPM1B, PSMC6, RABIF, RAD51C, THBS1, TLE4, TNFAIP3, TRIB3
Column: bt-30-1-98-supple2.xlsx-Hallmark_pathways-TANK

Genes (31): ACE, ARAF, BAIAP2, BTG3, CA12, CBX5, CCL2, CDC42BPA, CIDEA, COPB2, CTPS1, CYP26B1, DENND2B, FDX1, FGF22, FYN, G6PC1, GLIPR1, GPR83, HAGH, HOXD11, HPN, INHBB, KLRD1, MYC, NPTX2, PDGFRB, PLPPR4, POLL, SRC, UFM1
Column: bt-30-1-98-supple2.xlsx-Hallmark_pathways-IFIT2

Genes (31): AMD1, ANPEP, ARHGEF12, ARHGEF6, ATP6V1C1, ATRX, CAVIN1, CCNG1, DDC, DSC2, FGL2, GAL, H1-0, HADHA, HEXA, HPCAL4, HSPE1, IDI1, IFRD1, ITGA6, KDM7A, PAPSS2, PDGFB, RARS1, RFC1, SEMA4D, SIRT1, SMAD5, TFCP2L1, TRIB1, VAMP8
Column: bt-30-1-98-supple2.xlsx-Hallmark_pathways-IL18

Genes (31): AADAT, ACOX3, ACTG1, AQP3, ATP6V1C1, BGN, CASP7, CBX1, CD46, CD48, COL4A1, ETFB, F2RL1, FAM120A, HS6ST2, HTR5A, KALRN, KLF6, MARCKS, MPG, NCAM1, OPTN, OXT, P3H1, POLD2, SH2B2, SLC1A1, STC1, TGFBR3, TLR2, VWA5A
Column: bt-30-1-98-supple2.xlsx-Hallmark_pathways-TUBB2A

Genes (31): ABAT, ANXA10, BAG1, CCND2, CD48, CDK1, CHMP1A, DLC1, DRC1, DSCC1, DUT, EBP, IMMT, KCND1, MAOB, MVD, NIN, NMT1, PECAM1, PLCL1, PPM1G, PPP1R15A, PRDM4, RAP1GAP, REEP6, SAR1B, SECTM1, SYNGR2, TALDO1, TGFBR2, VEGFC
Column: bt-30-1-98-supple2.xlsx-Hallmark_pathways-IRF1

Genes (31): CTNS, CTSD, CXCR6, DHRS7, DKC1, FBLN1, FRK, GNAI3, HNRNPD, HSPH1, IL15RA, IL2RG, ILF3, JAK2, MACROH2A2, MMP14, MMP7, NDUFB4, NF2, NHERF4, NUP58, PCM1, PGM2, PICK1, PLOD1, POLA1, PSMC6, PTGFR, SELP, TSPAN13, TXNIP
Column: bt-30-1-98-supple2.xlsx-Hallmark_pathways-FOS

Genes (31): ADAM9, ADH5, AFF1, AGO4, ANKH, APEX1, ATP2C1, C9, CD40, CLVS1, COL15A1, COL6A3, DEPDC1, DUSP6, ETS1, FDXR, GLIPR2, MTMR10, NFE2L1, NRIP2, PIM1, PTPRE, RALBP1, SDC2, SERBP1, SGCD, SLC16A1, SLC1A2, TYRO3, UQCR10, YTHDC1
Column: bt-30-1-98-supple2.xlsx-Hallmark_pathways-OLR1

Genes (31): AFF1, ARHGEF9, CCNT1, CFH, CNIH2, CPB2, CRAT, CRP, CSTF2, DCK, ELL2, ETFDH, EZR, GMPPB, GP1BA, HINT1, HMOX1, ITK, KLK10, NMT1, NSDHL, PCDH1, PLOD1, PPP2CB, PRDX5, RALA, RGS11, RHOT2, RRM2, SMPDL3A, TRAFD1
Column: bt-30-1-98-supple2.xlsx-Hallmark_pathways-RHOB

Genes (31): ABCC2, ADIPOR2, ALOX15B, CDKN2C, COQ5, CPEB3, CYLD, DHCR24, DMPK, GPX4, GRM8, HLA-DRB1, IRF2, LAT2, MATN3, NAGK, NCR1, NFKB1, P2RY2, PAXIP1, PLSCR1, PRDX4, RPN1, S100A13, SLC2A1, SLIT2, SSH2, TAPBP, TFAP2C, TGFB1, ZWINT
Column: bt-30-1-98-supple2.xlsx-Hallmark_pathways-AREG

Genes (31): ACSL4, ATRX, BCAM, BLVRB, BTG1, CDK1, CDKN1B, CFD, EIF4E, ERO1A, ETS2, FURIN, FYN, GBP6, GSTM1, IGSF1, KRT31, LAMA4, MAP4K1, MGLL, MYC, MYH11, MYL9, NSDHL, PDHX, PIGQ, PSMC4, RGS16, STRBP, TG, VDR
Column: bt-30-1-98-supple2.xlsx-Hallmark_pathways-NINJ1

Genes (31): ACSS1, ADCYAP1, AGPAT3, BRS3, CCL19, CISH, CTH, DCT, ELP1, FBLN5, FMO1, GSR, HPRT1, JAK2, KLF3, LCP2, LIG3, MFN2, MYH9, NPC1, ODC1, PTPRJ, RAB3GAP1, RARS1, RELN, SERPINB6, SGCE, SLAMF1, SLC6A8, TCF19, TK2
Column: bt-30-1-98-supple2.xlsx-Hallmark_pathways-ZBTB10

Genes (31): AIFM1, ALOX15, ASNS, BAZ2A, BGN, CALU, CASP6, CDC6, CSTF3, ENO3, EPB41, FARP1, GLA, GNAI1, HLA-G, IGF1, KCNN4, LCK, LEFTY2, NUDT11, NUP50, PDLIM5, PLA2G4A, PSMB10, PSME3, RAD1, SLC16A3, TKTL1, TNFSF11, USP1, WWP1
Column: bt-30-1-98-supple2.xlsx-Hallmark_pathways-PLPP3

Genes (31): ACAA2, ADD3, ANG, BCL2L1, BPHL, CFP, CKB, DDX21, FARP1, FSHB, GLRX, GPX4, GTF2H5, HIF1A, IDH3A, IDH3G, LAMP2, LBR, MAPK14, MEP1B, MT1E, MT2A, NUPR1, PIK3CB, PRCP, PRRX1, RPL22, RPL39, SLC7A5, SYNPO, TMEM176A
Column: bt-30-1-98-supple2.xlsx-Hallmark_pathways-KLF4

Genes (31): AHR, AMFR, ATP7A, C1QA, EIF3J, ETFB, FST, GNA15, HNRNPA3, HPRT1, IDUA, IL1R1, KCNH2, LGALS1, LIFR, LRRC8C, MAP4K1, NBN, NLGN2, PDLIM3, POLR3G, RBL1, RHOF, RIPK1, SCG3, SRD5A3, SRI, TCN2, TMEM9B, TNFRSF12A, USP8
Column: bt-30-1-98-supple2.xlsx-Hallmark_pathways-CXCL11

Genes (31): ABCE1, ACACA, BOLA2, CCNE1, CDKN2AIP, COL2A1, COX11, DHRS2, ECT2, ENTPD5, EZH1, FMOD, GFI1, GPX3, HMGCS2, INPP4B, KLRK1, METAP1, MGMT, MINDY1, MT2A, NCBP1, NMI, NUMA1, PREB, PTGS2, PTTG1, RHOG, SDC3, TNNI3, YWHAH
Column: bt-30-1-98-supple2.xlsx-Hallmark_pathways-SAT1

Genes (31): ALDOA, CASP3, CD8B, CTSB, ECHS1, ELOVL3, EPB41, FOS, GPX4, GTF3C5, HDLBP, ID2, IGFBP5, IL33, ISCU, L3MBTL4, MAOA, NXT1, PARVA, POM121, PPT1, PTGER3, PVALB, QDPR, RAD54L, RHOG, RPLP0, SDC3, TNFRSF1A, UBR7, UPP1
Column: bt-30-1-98-supple2.xlsx-Hallmark_pathways-CSF1

Genes (30): ABCE1, ACSM3, ATG4A, COL5A1, CRAT, EFNA5, F2, GEM, GPHN, IGFBP4, IL12RB2, ITGB3, KRT8, LAMP2, MAFB, MCM2, MPC2, PLEK, PMPCA, POLE4, PSMB2, PTP4A3, RAPGEF6, S100A9, SH3BGRL2, TCHH, TFF2, TIPARP, TPBG, ZNF365
Column: bt-30-1-98-supple2.xlsx-Hallmark_pathways-GPR183

Genes (31): ADAMTS5, APOC3, ATP6V0B, BDNF, CDA, CLDN9, CYB5B, DMRT1, EIF1AX, ELF4, EPHA2, IL6, ITGB1, KIF22, LCP1, LTC4S, MFHAS1, NPFFR2, PFKFB3, PIM1, PKP1, PLAUR, PRP4K, PSMD12, PYCR1, SLC29A1, SLC37A1, SNX9, SSTR4, TDRD7, TUBG1
Column: bt-30-1-98-supple2.xlsx-Hallmark_pathways-PMEPA1

Genes (30): ALYREF, AMH, ANXA2, B4GALT1, COPZ2, CSAD, CTCF, CXCL1, D2HGDH, GAD1, GPX4, HIF1A, HSPA13, HSPB8, ID1, IFNAR1, JUN, LY86, MYL4, MYLK, NGF, P2RY1, PCGF5, PLEC, SC5D, SLC24A3, SLC25A5, TFF3, UCK2, YWHAE
Column: bt-30-1-98-supple2.xlsx-Hallmark_pathways-PTPRE

Genes (31): ACHE, ADSL, ARID4A, BMP2, CA2, CALCR, CANX, CFTR, CNOT9, DLST, EGFR, EIF4E3, F3, FCGR2B, FOXC1, GGH, ICOSLG, IFITM3, MAPKAPK3, MCM7, MRPL40, PDCD1, PGAM2, RNF19A, SNAI2, SSPN, STAU1, STC1, TGFB1, USP11, VTN
Column: bt-30-1-98-supple2.xlsx-Hallmark_pathways-TLR2

Genes (30): ARHGDIA, BTG2, CHRNG, COX15, CUL1, DDIT3, ESRP2, GAL, GBP2, GNAI2, ICAM2, ICOS, ID2, JAM3, KIF20A, NPR2, RASGRP1, RNASEL, RPN1, SCN8A, SERPINA3, SFRP1, SLC16A7, SLC7A11, SQOR, SUCLA2, TIMP3, TUBB, VAMP8, YWHAQ
Column: bt-30-1-98-supple2.xlsx-Hallmark_pathways-ACKR3

Genes (30): ACOX2, ALCAM, ATP2B1, AURKA, CASP9, CD274, CYB5A, EMP1, ETFDH, GYS2, HSPA4, IFITM1, IGF1R, IP6K1, KCNE2, NTRK3, PFKP, PKIA, PLOD3, PRKCA, PRKCG, REV3L, RGS16, SDHA, SERTAD3, SLC11A2, SMC6, TOB1, UPF1, VDAC1
Column: bt-30-1-98-supple2.xlsx-Hallmark_pathways-KLF10

Genes (29): ADIPOR1, ALAS1, CAV1, CD38, CDH15, CTSS, DLD, DR1, EDF1, FBXO5, FDFT1, FHL2, HNF4A, HOXB1, HRG, IL6, IRAK1, KCNJ2, LTB, MFSD6, NAV2, NBL1, NIBAN1, PPT1, RPS9, SLC37A4, SMARCC1, XPNPEP1, ZW10
Column: bt-30-1-98-supple2.xlsx-Hallmark_pathways-MARCKS

Genes (30): ABCC5, APLP1, ASNS, CXCR4, DNAJC1, DNM1L, ENPP1, FGF18, GSDME, HDAC5, ITIH5, KIT, KLHDC8A, LHPP, LY6E, MNAT1, MTIF2, NUSAP1, OSTC, PA2G4, PLSCR1, S100A1, SFN, SHC1, SLC25A4, SNRPD2, TBK1, TYR, USP12, ZBP1
Column: bt-30-1-98-supple2.xlsx-Hallmark_pathways-LAMB3

Genes (29): ANXA1, APBB2, ATP6AP1, BANK1, CD302, CNTFR, CPE, CPT1A, DCUN1D1, EFNA3, FBLN2, FKBP4, GLUL, GNB2, GZMA, HNRNPU, IL18R1, IL33R, IRF7, MPZL2, OPN3, PXN, SDHC, SEC11A, SMC2, SSRP1, TMED2, TPSAB1, UPP1
Column: bt-30-1-98-supple2.xlsx-Hallmark_pathways-CEBPB

Genes (29): AARS1, ABHD2, ALDH1L1, ARF4, ATL2, BCAR1, BCAT1, CD55, CD81, CLU, CP, CYP4A22, GFUS, HDDC2, IL10, IL5, MSX1, MYO1C, NAP1L1, NASP, PIK3CD, RBM14, SLC25A20, SPARCL1, STIP1, STX3, TOP2A, TOR1B, WNK4
Column: bt-30-1-98-supple2.xlsx-Hallmark_pathways-TRIP10

Genes (29): ABCB1, ACSL1, ANP32E, AR, AURKA, CBR1, CD2AP, CD96, DCAF10, DLC1, EIF5, FGFR3, GABARAPL1, GPAT4, HSPA5, IFNGR1, ISG20, KCNA3, KLF7, LIF, MTRR, NFASC, NPHS1, PSMB5, PSMD3, PTX3, RAE1, RBCK1, RPA2
Column: bt-30-1-98-supple2.xlsx-Hallmark_pathways-F2RL1

Genes (29): AKAP13, APOE, AQP7, B3GNT3, CCN2, COL1A1, COX17, CSK, ENO2, FZD8, GNB2, HAS2, HMGB3, LPCAT3, MT1E, PDE4B, PIK3R3, PLIN2, PSMD13, RPL36, RRM1, SCGB1A1, SGK1, SLC20A1, SLC39A6, SQLE, UMPS, USH1C, YPEL5
Column: bt-30-1-98-supple2.xlsx-Hallmark_pathways-KLF9

Genes (29): CCDC106, CHST3, CSF2RA, CYB5R3, CYP1A1, DBP, DCBLD2, DYRK2, EIF1B, FAM162A, GPX3, HDAC6, HIF1A, ID2, IL18R1, IPO7, ISG20, JUN, MADD, MRAS, MVP, ORC6, PGM1, SDC3, SEC14L1, SF3A1, SLC12A4, SYT12, TKT
Column: bt-30-1-98-supple2.xlsx-Hallmark_pathways-LDLR

Genes (29): AHNAK, AK3, BTBD3, CCL2, CD44, CDK4, CEP131, FERMT2, GALE, HAS2, IL7, LAMP3, LDHC, LSM7, PAX3, PDE4DIP, PLA2G7, PLK1, PPP2R5B, PRDX6, PRKACA, RAD21, RNF19B, SIRPA, TMEM97, TOMM22, TPD52, UQCRC1, USP15
Column: bt-30-1-98-supple2.xlsx-Hallmark_pathways-TGIF1

Genes (29): ACAT1, AGL, ARPP19, BATF, BCAP31, BPGM, CAT, CDK4, CDK5R1, DKK1, ERH, ERP29, GLRX, GRB7, ICOSLG, IL2RG, LLGL1, LXN, MED24, NUDT21, POLE, PRKCD, PRKCH, RIOK3, S100A12, SLC46A3, SLC67A1, VIP, VPREB1
Column: bt-30-1-98-supple2.xlsx-Hallmark_pathways-RNF19B

Genes (28): ATG4B, B4GALNT2, BCL11B, CD70, CDKN1A, CENPA, CMTR1, COPS5, DNMBP, ERBB3, FLNC, GRB2, H2AZ1, ICA1, MAPK13, MRPS11, NPM1, OMD, PTGDS, RASAL2, RBX1, RPL14, SIDT2, SNAI2, STARD3, STEAP3, TNFRSF8, TSHB
Column: bt-30-1-98-supple2.xlsx-Hallmark_pathways-DRAM1

Genes (28): ATP6V0C, AUTS2, BRMS1L, CACNA1F, CANT1, DLAT, DST, ETF1, FABP5, FOXJ2, GABARAPL2, GAPDHS, HOMER1, HOXC10, IL10RA, IL4R, MARK2, MPP2, NEDD9, PARD6G, PCNT, PHEX, PITPNC1, PPARGC1A, PSMB3, RGS1, SRSF6, SYNGR2
Column: bt-30-1-98-supple2.xlsx-Hallmark_pathways-B4GALT1

Genes (28): AKR1B10, ALMS1, B2M, BCL2, BIK, CAV3, CCL11, COL9A1, CTPS1, DHCR24, EREG, GALM, GMPR2, GNGT2, GSK3B, IFRD1, KRT13, MEST, MRPL15, PDK4, PTGR1, RPS6KA5, SAT1, SLC31A1, SLC35D1, SLC6A12, TCEA1, TPM4
Column: bt-30-1-98-supple2.xlsx-Hallmark_pathways-DNAJB4

Genes (28): ADRM1, AQP9, BHLHE40, CUL4A, CYB5A, DCN, DCTN4, DOCK4, GAD2, GCNT2, JAK1, KPTN, KRT15, NCBP2, NME1, NRXN2, NUP205, P2RX6, PDCD4, POU2F1, PRELID3B, RAD50, RIOK3, RIPK2, SQSTM1, TIMM10, TPRKB, VEZF1
Column: bt-30-1-98-supple2.xlsx-Hallmark_pathways-CSF2

Genes (28): BCL2L2, CD69, COX17, CYP4F11, DST, EOMES, EPHA2, EPHB2, FLNA, GJA1, GLO1, HAS1, HAX1, KCNMB2, KRT15, LDHA, LPIN2, MAP3K20, MMP12, PPP1R3C, PTPRD, PTPRG, RRP8, RTN3, SLC7A1, SORD, TOB1, TRA2B
Column: bt-30-1-98-supple2.xlsx-Hallmark_pathways-PDE4B

Genes (28): CHUK, CMPK2, COG2, CSE1L, ECI1, FBXO4, FEZ1, FOXN3, GPR65, IL1A, IL4I1, KCNIP3, KCNK5, KIFAP3, KLHL24, LARGE1, MAPK8IP2, MYD88, NDUFAB1, NOP2, PAX4, PC, PHGDH, PMP22, PSMB10, SERPINE1, SLC30A3, SLC7A2
Column: bt-30-1-98-supple2.xlsx-Hallmark_pathways-SNN

Genes (27): ACHE, BTG2, CCNO, CDK2, CPE, CROT, CUL1, ERBB2, FAS, FDX1, G3BP2, GMPS, HMGA1, IGFBP4, IL13RA1, LAD1, LPIN1, MRPL11, MXD1, PAICS, PMM1, PPP4R2, PSMA2, PTRH2, RHOF, SCARB1, TP53INP2
Column: bt-30-1-98-supple2.xlsx-Hallmark_pathways-PLEK

Genes (24): ACOX1, ARHGAP29, AXL, BMP1, CDH13, COPA, DNAJA1, EIF3D, FXN, GPR3, MPZL2, NHP2, ONECUT1, PDHA1, PIM1, RHOH, RRP9, SDHC, SLC25A1, STAG1, TIMP2, TPD52L1, TUBB2B, XRCC3
Column: bt-30-1-98-supple2.xlsx-Hallmark_pathways-STAT5A

Genes (27): ANKH, CCND3, CDC6, CLDN3, CLNS1A, CXCL14, DAP3, EEF1E1, GART, GRID2, IFI30, IGSF6, LRP1, LUC7L3, MEFV, MMP2, MMP8, MRPS12, NOD1, NQO1, RAP1GDS1, RASAL2, RFC4, SAMM50, SDC2, TBC1D30, TRAIP
Column: bt-30-1-98-supple2.xlsx-Hallmark_pathways-DENND5A

Genes (27): AGRN, ARL4A, CA2, CASP6, CBR4, CCNB2, CEL, CFH, COX10, DPYD, F2R, FCER1G, GM2A, HPRT1, ICAM5, ITGA2, LTA4H, MYO1E, PPM1D, PRMT5, PRNP, PVR, SCUBE2, SEC14L2, SLC25A38, TCL1A, TRIM28
Column: bt-30-1-98-supple2.xlsx-Hallmark_pathways-CCND1

Genes (27): BLVRA, CCL24, CDC20, CLN6, CUL5, CXCL10, DOCK2, ENDOD1, FLNA, IL13, NEFH, NME1, PGD, PIF1, PLAG1, PSEN2, RBSN, RHOT1, RPS12, RSL1D1, SDF2L1, SNCG, TACR3, TAPBP, TENT5C, VHL, VWF
Column: bt-30-1-98-supple2.xlsx-Hallmark_pathways-DDX58

Genes (27): ABCC3, ACAA1, AMD1, ANXA5, DAPK2, DDX39A, EPS8L2, FBXO34, FKBP2, FOXO3, GPRC5B, HNRNPC, HR, IL6ST, MFAP5, MYH9, PAK1, PDCD4, PDE4B, PKP1, RASA2, SERINC1, SLC25A28, SNX14, SRSF2, TAP1, TXN
Column: bt-30-1-98-supple2.xlsx-Hallmark_pathways-SPHK1

Genes (27): ACADSB, BACH1, BMPR1B, CD209, COPS5, COQ9, CTSV, DARS1, FDXR, GINS2, HNRNPU, IRF6, IRS4, LCP2, LSP1, MARCKS, NEDD9, PAM, PDGFB, PTHLH, PTPN1, RABGAP1L, RDH11, SCARB1, SMOX, TM4SF1, XPO1
Column: bt-30-1-98-supple2.xlsx-Hallmark_pathways-CD80

Genes (27): APLP2, B3GALT6, BLCAP, CAPN5, CXCR4, GCA, GPX4, HNRNPD, IL10RA, IL12B, IRF7, LDHB, MALL, NCOR2, NR3C1, PBK, PDPN, RDH11, SLC6A8, SMC1A, TGFBR3, TNFAIP3, TRIM29, TTPA, VCAM1, WIZ, XRCC6
Column: bt-30-1-98-supple2.xlsx-Hallmark_pathways-TNFAIP8

Genes (27): ACTN4, ACVR2A, AQP3, CCK, DHX16, EHD1, ENO2, EPHA5, ETF1, HES6, IRF7, MAP6, MKNK2, MLLT11, MRPS30, ORC5, PKP2, PMS2, REEP1, RHOD, SFRP4, SLC25A3, SLC2A5, SOD1, SSPN, STRN, UNC13B
Column: bt-30-1-98-supple2.xlsx-Hallmark_pathways-CCNL1

Genes (25): ABCB6, ACTG2, ASF1A, ATP1B1, CCNA1, CD82, CXCR3, EIF4A2, GCLC, GCNT2, INPP5F, LAMC2, LGALS1, MET, MRPL9, NUP93, PKD2, PRSS3, PTCD3, SAP30, SOX10, SRPX, ST6GAL1, TNFSF10, TRIM58
Column: bt-30-1-98-supple2.xlsx-Hallmark_pathways-FUT4

Genes (25): ATP2A2, BDH2, CLIP2, COL4A2, DCN, EFNA1, EXOSC8, GUCY2D, KATNA1, LARGE1, LMO2, MAN1A1, MTHFD2, NEGR1, PHLDB1, PIGR, POLE3, PPIF, PRKCB, RACK1, RGS4, SH2B1, SNN, SPRED2, TCEA1
Column: bt-30-1-98-supple2.xlsx-Hallmark_pathways-CCRL2

Genes (25): AVPR1A, CACNG1, CDC42, CDH6, CDKN1A, CSRP1, CXCL9, DHRS3, ENPP2, GLRX, GMPPA, HNRNPD, IGFBP1, MAP2K3, MLH1, MYBPC3, NF1, PICALM, POLD2, SELL, SLC25A12, SLC2A8, SLC31A2, ST14, VWA5A
Column: bt-30-1-98-supple2.xlsx-Hallmark_pathways-SPSB1

Genes (24): ACKR3, ADAM23, BPNT1, FDFT1, FZD5, H2AZ1, HSPB8, HSPD1, IRF4, ITGA7, ITIH4, NCOA4, NDC80, NUP107, PIK3R5, PLXNB1, POLA2, PSMB8, PTPN6, SAT1, SERPINC1, SPHK2, TCHH, TIMM50
Column: bt-30-1-98-supple2.xlsx-Hallmark_pathways-TSC22D1

Genes (24): AIFM1, AIMP2, ANG, CDCP1, F13A1, GAB2, GDE1, HDAC3, HIRA, IGFBP2, ITGA5, MRPL34, NCF4, NFKB1, NT5E, ORC2, PAM, PLCG1, PRKAR2B, PROS1, SERPINC1, SPTAN1, SYTL2, TLK1
Column: bt-30-1-98-supple2.xlsx-Hallmark_pathways-B4GALT5

Genes (24): ANG, BATF2, CAPN9, CCNG2, CCNK, DPYSL3, GPR87, HIF1A, ISCA1, KCNH2, MCM4, NOP56, NRP1, RORA, RPS6KA2, SGMS2, SLC6A9, SORBS3, TAOK2, TGFBI, TP53, TPST1, UBE2D1, UNC119
Column: bt-30-1-98-supple2.xlsx-Hallmark_pathways-SIK1

Genes (24): APOBEC3F, CERCAM, COCH, DCN, GAL3ST1, HLA-B, HSPA4L, KLF10, LEAP2, LIF, MARCO, MRPL35, NNT, PC, PPIB, PPP1R15A, PPP1R15B, PRDX3, RHBDF2, SOX9, SYNCRIP, TBCD, TCF7L1, TFRC
Column: bt-30-1-98-supple2.xlsx-Hallmark_pathways-CLCF1

Genes (24): ALDH7A1, ARHGEF12, CAPZB, CCR1, CD14, CSF1, GATA3, HES1, HMGA1, IDH1, JUP, LATS2, MDH2, MRPS18B, NFS1, NRTN, NUDT15, SCD, SIAH2, TFPI2, TGFB2, TGM2, TLE3, USO1
Column: bt-30-1-98-supple2.xlsx-Hallmark_pathways-NFE2L2

Genes (24): ABCA1, ADGRL4, DOCK2, DUSP5, EIF2AK2, EPRS1, F2RL2, FKBP5, GNAO1, HSPA9, IKBKG, IRF5, MBL2, NFKBIB, NT5E, NUCLEOLIN, PGRMC1, PLAC8, PPP2R5B, PSIP1, SERPINA1, SGCG, SMPX, TGFA
Column: bt-30-1-98-supple2.xlsx-Hallmark_pathways-FOSB

Genes (24): C3, CASP3, COX7B, CTTN, CYP17A1, DDX39A, DEGS1, DSC3, FBP1, IDH1, ISCU, ITGB3, KPNA2, LYPD3, MRPL15, RAD23B, ROS1, SLAMF7, SLC2A1, STC2, TNNC1, UCK2, UNG, ZNF277
Column: bt-30-1-98-supple2.xlsx-Hallmark_pathways-AC129492_1

Genes (23): ACTB, AMFR, ARPP19, ATP2C1, CA2, CFD, E2F2, EPB41L3, GTF2H1, HMGCS2, HSP90AB1, ISOC1, LDHB, MRPS15, MYLK, PDLIM4, PNMT, PYGL, SMC4, SNRPB, TPD52, TPST2, USP16
Column: bt-30-1-98-supple2.xlsx-Hallmark_pathways-NFAT5

Genes (24): AKT1, ALDH3A2, ARFGEF1, CDKN1B, COX8A, CP, CTHRC1, EGF, IFITM3, NADSYN1, NDP, NDUFV3, P2RY14, PCSK1N, PHKG1, RB1, RPA1, RPL34, SERTAD1, SYNPO, TNNI1, TOMM70, TUBG1, UCP2
Column: bt-30-1-98-supple2.xlsx-Hallmark_pathways-ATP2B1

Genes (24): ARG2, BAG1, BTG2, CD9, DHRS7B, ECM2, FGF13, FUCA1, HMGN2, HSP90B1, INHBB, MTHFD2, MX1, MYH9, NDST3, PPP2R2C, PSEN1, RIPK2, SRPK1, STAT3, SYNJ1, TCIRG1, TUBA4A, UMPS
Column: bt-30-1-98-supple2.xlsx-Hallmark_pathways-IL12B

Genes (24): ABLIM1, BHLHE40, CDKN1C, CRLF1, ERO1A, FN3K, HNF4A, HRAS, HUWE1, IDH2, IFNG, IKBKB, ISCU, LIPA, LMNB1, MAD2L1, MIGA2, MSR1, NCOA3, PLVAP, PPP2CB, RXRA, SRSF10, WEE1
Column: bt-30-1-98-supple2.xlsx-Hallmark_pathways-IL6ST

Genes (24): ABCG2, ABI1, ADAM17, APP, AREG, CALB2, COL6A1, DHX15, GCNT1, GRHPR, GSR, HLA-A, MGLL, MMP9, NR6A1, PCSK9, POLR2F, PRDX4, PSMC4, PTGIS, PTPRE, REG1A, SNRPD1, SORD
Column: bt-30-1-98-supple2.xlsx-Hallmark_pathways-SLC16A6

Genes (24): ABCB1, ACTC1, AVL9, CASP8AP2, CCL25, DAAM1, DGKG, F2R, FASN, IL15, IL6, ITSN1, MAPRE3, MCM4, MDK, NQO2, PCK1, PHF5A, PITPNB, RNF144B, ROCK1, SOCS5, TNFRSF11B, TPBG
Column: bt-30-1-98-supple2.xlsx-Hallmark_pathways-ABCA1

Genes (24): ADAMDEC1, AGPAT4, ALDH3B1, CEP192, CHPT1, CLCA2, DHCR7, EPRS1, FASTKD4, GNG2, GZMA, INHA, IRF8, MCM7, NDUFC2, OCEL1, PCDH7, PEMT, PKD1, RNH1, RPS5, RSAD2, SMARCC1, TGFBI
Column: bt-30-1-98-supple2.xlsx-Hallmark_pathways-HES1

Genes (24): ACO2, ADRA2C, BUB1, CCDC28A, CCT7, CDK8, CGRRF1, GALK2, GAS1, HKDC1, HSPA5, IFNAR2, IRF8, ME1, MRPS22, MYBBP1A, PTGER3, RREB1, SH3BGR, SHMT1, SLC12A2, SPHK1, SRD5A1, TAP2
Column: bt-30-1-98-supple2.xlsx-Hallmark_pathways-BCL6

Genes (24): BARD1, CD74, CMBL, CSRNP2, CTH, EIF4G3, ELOVL5, FYB1, GEMIN4, GMFB, GMPS, GUCY1B1, HDGF, IL18RAP, LONP1, MAP7, NDST2, NOTCH1, NOTCH2, POR, PRPS1, PRSS2, RABEP1, TUBG1
Column: bt-30-1-98-supple2.xlsx-Hallmark_pathways-IRS2

Genes (24): ABI1, ACP5, ACVR1B, AHCY, AMIGO1, ATP6V0E1, CADM1, DIAPH3, DYNLT3, HTR1B, IL7R, KIF2A, KLF4, MTHFD2L, NEDD4L, NMT1, PLEKHG2, RAPGEF6, RPS6, RTP4, SCG3, TNPO2, TSC2, UBC
Column: bt-30-1-98-supple2.xlsx-Hallmark_pathways-SLC2A3

Genes (24): ABLIM1, ADIPOR2, ATP5PO, BMP2, CACNA1H, CASP4, CCL7, CD276, FGF16, NUP153, OXTR, PHYH, PPIF, PPP4C, PRAF2, PTGES3, RAF1, RBM4, RICTOR, SLC10A3, SMAD3, SNRPB2, TGFB1, TPBG
Column: bt-30-1-98-supple2.xlsx-Hallmark_pathways-CEBPD

Genes (24): ALDH6A1, ANKZF1, BCL2L11, BPGM, CCL5, CHST2, F10, FAS, FDPS, GAMT, GPX2, GSTO1, IL2RB, MAP3K20, MPC1, NUFIP1, PRDX3, PSMC3IP, PSMC4, SCG2, SNX10, SOX3, TENM2, XPNPEP1
Column: bt-30-1-98-supple2.xlsx-Hallmark_pathways-IL23A

Paper: PMC8724844 (part 2 of 138)
